Paper: PMC7236889
Source: Rummagene, which extracts columns of genes from supplementary tables. Genes are given as human symbols even where the study used another organism, and not in the table's order.

Column: NIHMS1541052-supplement-2.xlsx-Table_S2A_GSE81076_SLC_means-Supplementary_Table_2A
Caption: gene group (395 members). Relative mRNA expression of all SLC genes in beta cells (**Supplementary Table 2**)  Supplementary Tables 2 and 3 Average relative mRNA expression of all SLC genes in human islets from three different single-cell RNA-seq datasets.Buffer composition and osmolarity calculations
Genes (361): NHERF1, NHERF2, SLC10A1, SLC10A2, SLC10A3, SLC10A4, SLC10A5, SLC10A6, SLC10A7, SLC11A1, SLC11A2, SLC12A1, SLC12A2, SLC12A3, SLC12A4, SLC12A5, SLC12A6, SLC12A7, SLC12A8, SLC12A9, SLC13A1, SLC13A2, SLC13A3, SLC13A4, SLC13A5, SLC14A1, SLC14A2, SLC15A1, SLC15A2, SLC15A3, SLC15A4, SLC15A5, SLC16A1, SLC16A10, SLC16A11, SLC16A12, SLC16A13, SLC16A14, SLC16A2, SLC16A3, SLC16A4, SLC16A5, SLC16A6, SLC16A7, SLC16A8, SLC16A9, SLC17A1, SLC17A2, SLC17A4, SLC17A5, SLC17A6, SLC17A7, SLC17A8, SLC17A9, SLC18A1, SLC18A2, SLC18A3, SLC18B1, SLC19A1, SLC19A2, SLC19A3, SLC1A1, SLC1A2, SLC1A3, SLC1A4, SLC1A5, SLC1A6, SLC20A1, SLC20A2, SLC22A1, SLC22A10, SLC22A12, SLC22A13, SLC22A15, SLC22A16, SLC22A17, SLC22A2, SLC22A23, SLC22A24, SLC22A25, SLC22A3, SLC22A31, SLC22A4, SLC22A5, SLC22A6, SLC22A7, SLC22A9, SLC23A1, SLC23A2, SLC23A3, SLC24A1, SLC24A2, SLC24A3, SLC24A4, SLC24A5, SLC25A1, SLC25A10, SLC25A11, SLC25A12, SLC25A13, SLC25A14, SLC25A15, SLC25A16, SLC25A17, SLC25A18, SLC25A19, SLC25A2, SLC25A20, SLC25A21, SLC25A22, SLC25A23, SLC25A24, SLC25A25, SLC25A26, SLC25A27, SLC25A28, SLC25A29, SLC25A3, SLC25A30, SLC25A31, SLC25A32, SLC25A33, SLC25A34, SLC25A35, SLC25A36, SLC25A37, SLC25A38, SLC25A39, SLC25A4, SLC25A40, SLC25A41, SLC25A42, SLC25A43, SLC25A44, SLC25A45, SLC25A46, SLC25A48, SLC25A5, SLC25A51, SLC25A52, SLC25A53, SLC25A6, SLC26A1, SLC26A11, SLC26A2, SLC26A3, SLC26A4, SLC26A5, SLC26A6, SLC26A7, SLC26A8, SLC26A9, SLC27A1, SLC27A2, SLC27A3, SLC27A4, SLC27A5, SLC27A6, SLC28A1, SLC28A2, SLC28A3, SLC29A1, SLC29A2, SLC29A3, SLC29A4, SLC2A1, SLC2A10, SLC2A11, SLC2A12, SLC2A13, SLC2A14, SLC2A2, SLC2A3, SLC2A4, SLC2A4RG, SLC2A5, SLC2A6, SLC2A7, SLC2A8, SLC2A9, SLC30A1, SLC30A10, SLC30A2, SLC30A3, SLC30A4, SLC30A5, SLC30A6, SLC30A7, SLC30A8, SLC30A9, SLC31A1, SLC31A2, SLC32A1, SLC33A1, SLC34A1, SLC34A2, SLC35A1, SLC35A2, SLC35A3, SLC35A4, SLC35A5, SLC35B1, SLC35B2, SLC35B3, SLC35B4, SLC35C1, SLC35D1, SLC35D2, SLC35D3, SLC35E1, SLC35E2B, SLC35E3, SLC35E4, SLC35F1, SLC35F2, SLC35F3, SLC35F4, SLC35F5, SLC35F6, SLC35G1, SLC35G2, SLC35G3, SLC35G5, SLC35H1, SLC36A1, SLC36A2, SLC36A3, SLC36A4, SLC37A1, SLC37A2, SLC37A3, SLC37A4, SLC38A1, SLC38A10, SLC38A11, SLC38A2, SLC38A3, SLC38A4, SLC38A5, SLC38A6, SLC38A7, SLC38A8, SLC38A9, SLC39A1, SLC39A10, SLC39A11, SLC39A12, SLC39A13, SLC39A14, SLC39A3, SLC39A4, SLC39A5, SLC39A6, SLC39A7, SLC39A8, SLC39A9, SLC3A1, SLC3A2, SLC40A1, SLC41A1, SLC41A2, SLC41A3, SLC43A1, SLC43A2, SLC43A3, SLC44A1, SLC44A2, SLC44A3, SLC44A4, SLC44A5, SLC45A1, SLC45A2, SLC45A3, SLC45A4, SLC46A1, SLC46A2, SLC46A3, SLC47A1, SLC47A2, SLC48A1, SLC4A1, SLC4A10, SLC4A11, SLC4A1AP, SLC4A2, SLC4A3, SLC4A4, SLC4A5, SLC4A7, SLC4A8, SLC50A1, SLC51B, SLC52A1, SLC52A2, SLC52A3, SLC5A1, SLC5A11, SLC5A12, SLC5A3, SLC5A4, SLC5A5, SLC5A6, SLC5A7, SLC5A9, SLC67A1, SLC6A1, SLC6A11, SLC6A12, SLC6A13, SLC6A14, SLC6A15, SLC6A16, SLC6A17, SLC6A19, SLC6A2, SLC6A20, SLC6A4, SLC6A5, SLC6A6, SLC6A7, SLC6A8, SLC6A9, SLC7A1, SLC7A11, SLC7A14, SLC7A2, SLC7A3, SLC7A4, SLC7A5, SLC7A6, SLC7A6OS, SLC7A7, SLC7A8, SLC7A9, SLC8A1, SLC8A2, SLC8A3, SLC8B1, SLC9A1, SLC9A2, SLC9A4, SLC9A5, SLC9A6, SLC9A7, SLC9A8, SLC9A9, SLC9B1, SLC9B2, SLC9C1, SLC9C2, SLCO1A2, SLCO1B1, SLCO1B3, SLCO1C1, SLCO2A1, SLCO2B1, SLCO3A1, SLCO4A1, SLCO4C1, SLCO5A1, SLCO6A1

Column: NIHMS1541052-supplement-2.xlsx-Table_S2B_GSE84133_SLC_means-Supplementary_Table_2B; NIHMS1541052-supplement-2.xlsx-Table_S2C_GSE83139_SLC_means-Supplementary_Table_2C
Genes (362): NHERF1, NHERF2, SLC10A1, SLC10A2, SLC10A3, SLC10A4, SLC10A5, SLC10A6, SLC10A7, SLC11A1, SLC11A2, SLC12A1, SLC12A2, SLC12A3, SLC12A4, SLC12A5, SLC12A6, SLC12A7, SLC12A8, SLC12A9, SLC13A1, SLC13A2, SLC13A3, SLC13A4, SLC13A5, SLC14A1, SLC14A2, SLC15A1, SLC15A2, SLC15A3, SLC15A4, SLC15A5, SLC16A1, SLC16A10, SLC16A11, SLC16A12, SLC16A13, SLC16A14, SLC16A2, SLC16A3, SLC16A4, SLC16A5, SLC16A6, SLC16A7, SLC16A8, SLC16A9, SLC17A1, SLC17A2, SLC17A3, SLC17A4, SLC17A5, SLC17A6, SLC17A7, SLC17A8, SLC17A9, SLC18A1, SLC18A2, SLC18A3, SLC19A1, SLC19A2, SLC19A3, SLC1A1, SLC1A2, SLC1A3, SLC1A4, SLC1A5, SLC1A6, SLC1A7, SLC20A1, SLC20A2, SLC22A1, SLC22A10, SLC22A11, SLC22A12, SLC22A13, SLC22A14, SLC22A15, SLC22A16, SLC22A17, SLC22A2, SLC22A23, SLC22A24, SLC22A25, SLC22A3, SLC22A4, SLC22A5, SLC22A6, SLC22A7, SLC22A9, SLC23A1, SLC23A2, SLC23A3, SLC24A1, SLC24A2, SLC24A3, SLC24A4, SLC24A5, SLC25A1, SLC25A10, SLC25A11, SLC25A12, SLC25A13, SLC25A14, SLC25A15, SLC25A16, SLC25A17, SLC25A18, SLC25A19, SLC25A2, SLC25A20, SLC25A21, SLC25A22, SLC25A23, SLC25A24, SLC25A25, SLC25A26, SLC25A27, SLC25A28, SLC25A29, SLC25A3, SLC25A30, SLC25A31, SLC25A32, SLC25A33, SLC25A34, SLC25A35, SLC25A36, SLC25A37, SLC25A38, SLC25A39, SLC25A4, SLC25A40, SLC25A41, SLC25A42, SLC25A43, SLC25A44, SLC25A45, SLC25A46, SLC25A47, SLC25A48, SLC25A5, SLC25A6, SLC26A1, SLC26A11, SLC26A2, SLC26A3, SLC26A4, SLC26A5, SLC26A6, SLC26A7, SLC26A8, SLC26A9, SLC27A1, SLC27A2, SLC27A3, SLC27A4, SLC27A5, SLC27A6, SLC28A1, SLC28A2, SLC28A3, SLC29A1, SLC29A2, SLC29A3, SLC29A4, SLC2A1, SLC2A10, SLC2A11, SLC2A12, SLC2A13, SLC2A14, SLC2A2, SLC2A3, SLC2A4, SLC2A4RG, SLC2A5, SLC2A6, SLC2A7, SLC2A8, SLC2A9, SLC30A1, SLC30A10, SLC30A2, SLC30A3, SLC30A4, SLC30A5, SLC30A6, SLC30A7, SLC30A8, SLC30A9, SLC31A1, SLC31A2, SLC33A1, SLC34A2, SLC34A3, SLC35A1, SLC35A2, SLC35A3, SLC35A4, SLC35A5, SLC35B1, SLC35B2, SLC35B3, SLC35B4, SLC35C1, SLC35D1, SLC35D2, SLC35D3, SLC35E1, SLC35E2B, SLC35E3, SLC35E4, SLC35F1, SLC35F2, SLC35F3, SLC35F5, SLC35G1, SLC35G5, SLC35G6, SLC35H1, SLC36A1, SLC36A2, SLC36A3, SLC36A4, SLC37A1, SLC37A2, SLC37A3, SLC37A4, SLC38A1, SLC38A10, SLC38A11, SLC38A2, SLC38A3, SLC38A4, SLC38A5, SLC38A6, SLC38A7, SLC38A8, SLC38A9, SLC39A1, SLC39A10, SLC39A11, SLC39A12, SLC39A13, SLC39A14, SLC39A2, SLC39A3, SLC39A4, SLC39A5, SLC39A6, SLC39A7, SLC39A8, SLC39A9, SLC3A1, SLC3A2, SLC40A1, SLC41A1, SLC41A2, SLC41A3, SLC43A1, SLC43A2, SLC43A3, SLC44A1, SLC44A2, SLC44A3, SLC44A4, SLC44A5, SLC45A1, SLC45A2, SLC45A3, SLC45A4, SLC46A1, SLC46A2, SLC46A3, SLC47A1, SLC47A2, SLC48A1, SLC4A1, SLC4A10, SLC4A11, SLC4A1AP, SLC4A2, SLC4A3, SLC4A4, SLC4A5, SLC4A7, SLC4A8, SLC4A9, SLC50A1, SLC5A1, SLC5A10, SLC5A11, SLC5A12, SLC5A2, SLC5A3, SLC5A4, SLC5A5, SLC5A6, SLC5A7, SLC5A8, SLC5A9, SLC67A1, SLC6A1, SLC6A12, SLC6A13, SLC6A14, SLC6A15, SLC6A16, SLC6A17, SLC6A18, SLC6A19, SLC6A2, SLC6A20, SLC6A3, SLC6A4, SLC6A5, SLC6A6, SLC6A7, SLC6A8, SLC6A9, SLC7A1, SLC7A10, SLC7A11, SLC7A13, SLC7A14, SLC7A2, SLC7A3, SLC7A4, SLC7A5, SLC7A6, SLC7A6OS, SLC7A7, SLC7A8, SLC7A9, SLC8A1, SLC8A2, SLC8A3, SLC8B1, SLC9A1, SLC9A2, SLC9A3, SLC9A4, SLC9A5, SLC9A6, SLC9A7, SLC9A8, SLC9A9, SLC9B1, SLC9B2, SLC9C1, SLC9C2, SLCO1A2, SLCO1B1, SLCO1B3, SLCO1C1, SLCO2A1, SLCO2B1, SLCO3A1, SLCO4A1, SLCO4C1, SLCO5A1, SLCO6A1
